Paper: PMC11994801
Source: Rummagene, which extracts columns of genes from supplementary tables. Genes are given as human symbols even where the study used another organism, and not in the table's order.

Column: 41419_2025_7621_MOESM1_ESM.docx-6-Interactor
Genes (89): GLIPR1L2, MDFI, CAMKV, EMP1, UCN3, PCDH9, CD70, MFN2, NMUR1, ARHGEF16, VWCE, DRD2, LPAR2, IQCF2, LRRC17, DCAF10, REEP5, CEP135, TSSK6, AVPR2, CBLB, P2RY2, KCNMB2, MRPL53, RNF123, UBC, KBTBD7, NBR1, DDRGK1, PRKCI, TRAF1, UPP1, S1PR1, CCIN, PRKCZ, CD274, PLEKHM3, LGALS3, SPOP, TAFA5, ADCK5, MAP1LC3A, GADD45GIP1, PLCG2, CD3E, LRFN4, GABARAPL2, LY6G5C, SPAG11A, MAP1LC3B, VSIG1, TXNDC11, MOGS, S1PR4, FZD10, C3AR1, KEAP1, EMID1, GPR156, ALKAL2, MTMR4, CD44, B3GAT3, SQSTM1, TNFSF18, SLC16A13, CHRM5, CHST8, SPANXN2, KLHL34, PNPLA1, GABARAPL1, TINAG, CD96, IGSF8, PTCH1, HLA-DPB1, SCCPDH, CUL9, IL17B, MGAT4B, ASGR1, PIAS4, MIOX, GYPA, FFAR1, WDR90, ASPH, VIRMA

Column: 41419_2025_7621_MOESM1_ESM.docx-7-Interactor
Genes (248): MAPK8IP1, DEPTOR, UBC, CANT1, OTUD1, BTRC, TSPAN5, ETF1, APP, LAMTOR5, STAP2, RETN, LSM3, SUGP1, TBC1D7, SMCHD1, EAF1, FKRP, HDGFL2, PRKCZ, NAA40, TRIM37, GET4, PRKCE, MAP1LC3A, NUP50, CDH5, MCM3, OSBPL10, TNFRSF6B, CCDC71L, NUMA1, ESR2, GRIN3B, EEF2, MDFI, MAPK14, TSC22D4, PIK3CA, POLR3E, MCC, CDK20, TMCO6, COL2A1, ATG16L1, NIPSNAP2, IQCC, RIGI, BORCS8, MED4, SNRPN, DPF1, RRAS2, WDR82, CAT, SMARCD1, TRIM28, CTBP2, ERICH5, G6PC1, RCOR1, COP1, PALM, NHLRC2, KLHL28, GPR151, STAC2, CSTF3, WHRN, OXR1, KEAP1, NFE2L2, TERF1, STAU1, MAD2L1, SSH3, P3H3, PIDD1, SQSTM1, MED13, FBXW11, SGCE, UIMC1, RBM5, COQ2, ATG5, CUL4A, TET2, PRMT1, KIF14, GSPT1, BRD7, NUDT4, PFAS, MCAM, VWA8, SYNE4, SASS6, GABARAPL2, WWTR1, FAM133B, CIAO1, GLRX5, TENT5A, EEA1, TAX1BP1, SGTA, KLHL17, DNAJB8, CUL3, KLHL12, RBM45, PALB2, NPM1, GABARAP, DCAF4, IRF1, ATP6V0A2, HSD11B1L, PHF21A, NFE2L1, GPRC5A, CAV1, MRRF, UBE2A, ERN2, USP11, NR2C2, HSPA8, MYH7, BBS1, ZRANB1, NR4A1, PAF1, ANLN, CARD10, GSK3A, LDLR, DCAF6, COA3, PGAM5, POLR2F, IL17F, ICAM1, ZNF213, CSNK2A1, CDC34, WDTC1, KDM1A, DIPK1A, NAF1, HDAC1, LAMC1, TUSC2, CDK6, CALCOCO2, BAD, PLEC, SHBG, PIN1, PRKAG1, EGLN3, TAF1, ELMO2, ASTN1, TRIM15, PXN, NIBAN2, AK4, AMBRA1, SLX4, EZH1, IFIH1, DPP9, CSTF2T, BRPF1, COL1A1, ANKS1A, RAF1, EGFR, PDCD6IP, ARCN1, NEU2, SNRNP40, MLST8, SLC38A10, OPTN, CCNF, TLE2, FAM3A, CDH1, NBR1, BAG3, GYPA, PRKCI, MAZ, DCAF10, NTAQ1, FERMT3, GTPBP6, KLHL2, CEP135, DYRK1A, KLHL1, KLHL3, LAMA1, GNB2, CCNB1, BCL11B, ACD, FBXW8, RBBP7, BRCA2, CCNB1IP1, WDR83, FASN, ZSCAN32, GSK3B, GABARAPL1, GAR1, TOLLIP, KLHL5, FAM20C, PTMA, COPG1, CCND1, MCMBP, TMEM160, ZC3H18, ZNF121, PYHIN1, TERF2, BOD1L1, GPRASP2, SLK, TUBG1, VGLL3, RECK, DCAF11, MAPKBP1, CLU, MED9, TRMT61B, TBKBP1, BPTF, XPO1, TRIM67, USH1G
